Source: Rummagene, which extracts columns of genes from supplementary tables. Genes are given as human symbols even where the study used another organism, and not in the table's order.

Genes (14): IL2RG, F8, HBB, BCL11A, F9, CYBB, CD40LG, BRCA2, IDUA, MPL, LIPA, GLA, SCN2A, JAK3
Column: cells-10-01492.nxml--Gene_Targeted_Modification

Paper: PMC8231983
